Source: Rummagene, which extracts columns of genes from supplementary tables. Genes are given as human symbols even where the study used another organism, and not in the table's order.

Genes (44): A4GALT, ADARB2, ANAPC11, APBA2, ARL4C, C11orf96, C1QL1, C1orf198, CACNA1A, CDH23, COL4A2, DPEP1, GABRA5, GJC1, GRIN2C, IRX1, MAD2L2, NCK2, NKAIN4, NPPC, PBX3, PIRT, PLIN3, PMM1, PPARD, RHOU, RNF144A, ROR2, SLC13A3, SLC25A39, SLC29A3, SLC2A1, SPESP1, TALDO1, TESC, TNC, TRAPPC2L, TSPAN18, VIPR2, VPS16, WDFY2, ZCCHC24, ZFP36L1, ZFP36L2
Column: 41467_2023_38044_MOESM4_ESM.xlsx-SD5a-Unnamed_7
Caption: We have performed Hi-C**1**  Supplementary Data 1-9

Genes (57): ABCA3, ACAP3, APC2, ARFRP1, ATAD3A, CCDC127, COPE, CRLF1, EPS8L2, EXOSC4, FKBP8, GATD1, GFAP, GPAA1, H1-4, H2AC6, H2AC8, H2BC12, H2BC5, H3C6, H4C4, H4C5, HINT2, INPP5K, LCN12, MSX1, MTX1, NDUFS7, NELFB, NFAM1, NFIC, NMT1, NUDT1, OTUD7B, PEX10, PLCD3, PLEC, POFUT2, PSAP, PUF60, RABL6, RASD1, RASSF7, SCRIB, SHC2, SPAG8, STX18, TALDO1, TMEM141, TMEM59L, TMEM8B, TRARG1, TUBB4B, TXNRD2, UAP1L1, ZDHHC11, ZFP36L1
Column: 41467_2023_38044_MOESM4_ESM.xlsx-SD5b-Unnamed_7
Caption: We have performed Hi-C**1**  Supplementary Data 1-9

Genes (7): ARL4C, CTCF, KDM1A, LAMC1, MAP3K20, NELFB, RCOR2
Column: 41467_2023_38044_MOESM4_ESM.xlsx-SD8-Supplementary_Data_8_Anitbodies_applied_in_the_study
Caption: We have performed Hi-C**1**  Supplementary Data 1-9

Paper: PMC10121654 (part 3 of 3)
